Paper: PMC9795248
Gene lists read by software from the paper's tables and supplementary files (Rummagene). Names were converted to human gene symbols, whatever the organism studied; row order is not kept.

Column: DataSheet_1.docx-0-FBXW_members; fimmu-13-1084339.nxml--Gene_name; fimmu-13-1084339.nxml--Ensemble
Caption: enrichment analysis results demonstrated that they were primarily involved in ubiquitination-mediated degradation pathway ( **sFigure 1**)  Click here for additional data file
Genes (10): FBXW8, FBXW4, FBXW9, FBXW10, FBXW5, FBXW7, FBXW2, FBXW11, FBXW12, BTRC
